Paper: PMC4884995
Gene lists read by software from the paper's tables and supplementary files (Rummagene). Names were converted to human gene symbols, whatever the organism studied; row order is not kept.

Column: oncotarget-07-8321.nxml--Gene
Caption: sequencing on the mesothelioma and adjacent normal pleural tissue as a control. Among the **1**  Eleven high-confidencea non-synonymous variants identified by whole exomeb and targeted deep sequencingcSETDB1DYSFATP2C1RAPGEF6ACTBCASD1GOT1GIT2NOD2TP53PSG1
Genes (11): ACTB, ATP2C1, CASD1, DYSF, GIT2, GOT1, NOD2, PSG1, RAPGEF6, SETDB1, TP53
